Paper: PMC13521219
Gene lists read by software from the paper's tables and supplementary files (Rummagene). Names were converted to human gene symbols, whatever the organism studied; row order is not kept.

Column: mmc2.xlsx-Supplementary_Table_S3-Unnamed_2
Genes (673): ABAT, ABCC1, ABCC5, ABHD6, ABI2, ABI3BP, ABL2, ABLIM3, ABR, ABTB3, ACBD5, ACP5, ACSBG1, ACSBG2, ACSF3, ACYP2, ADAMTSL3, ADGRL3, ADK, ADPRH, ADRM1, AGAP3, AGRN, AK2, AKAP6, ALDH1L2, ALDH2, ALOX5, AMPD1, ANK2, ANK3, ANKRD10, ANKRD28, ANKRD9, ANKS1A, ANO6, AP1AR, AP2M1, APBB1IP, APPBP2, APPL1, ARFGAP1, ARFGAP2, ARGLU1, ARHGAP21, ARHGAP24, ARHGAP39, ARHGAP40, ARHGEF10L, ARHGEF3, ARHGEF6, ARID4A, ARL5A, ARL8B, ARPC1B, ARPP21, ARRDC2, ASB11, ASB5, ATG16L1, ATG4A, ATP2B1, ATP5F1C, ATXN3, ATXN7L1, B3GNT4, BCAR1, BCAR3, BCAS1, BCAS3, BCDIN3D, BFAR, BID, BNIP2, BPTF, BRD8, C19orf44, C1R, C5AR1, CACNA1C, CAPZA2, CARD9, CARS1, CASC3, CASD1, CASK, CASP2, CASR, CASS4, CBFA2T3, CCAR1, CCDC141, CCDC28A, CCND3, CCP110, CCSER2, CDC42BPA, CDK5RAP1, CDKN2C, CDPF1, CEBPB, CELF1, CENPP, CEP85, CEPT1, CHD1, CHGB, CHMP6, CHODL, CHRNA4, CIAO3, CLASP1, CLASP2, CLCN1, CLDN19, CLK4, CLTCL1, CMC4, CMKLR2, CMSS1, CNOT9, CNP, CNTFR, COASY, COBL, COG1, COL12A1, COL14A1, COL4A6, COL5A1, COL6A3, COQ5, COX15, CPM, CRABP2, CRBN, CRTC1, CSF2RA, CSTF2, CSTF3, CSTPP1, CXCL12, CYP39A1, CYRIA, DAAM2, DBT, DCAF6, DCLK2, DCTN2, DDA1, DDB2, DEK, DENND6B, DET1, DGKB, DGKH, DGLUCY, DIDO1, DIXDC1, DMD, DNAJB5, DNAJC3, DNM1L, DNM3, DNMT3A, DOCK7, DOK7, DPH5, DST, DTD2, DTNA, DYSF, EDC4, EDRF1, EEF1D, EEF2K, EHBP1, EIF4G3, EIF5A2, ELOVL5, EML1, ENAH, ENPP6, EP400, EPB41L2, EPN3, EPRS1, ERC1, EVL, EXOC6, EXOC7, FAM117A, FAM120A, FAM13B, FAM76A, FARP2, FAT1, FBXO31, FERMT2, FGF16, FHIP1A, FHIP2A, FHL1, FHL3, FHOD1, FHOD3, FILIP1, FILIP1L, FKBP5, FMC1, FMO3, FN1, FRMD5, GALM, GARNL3, GATAD2B, GBE1, GFPT1, GLS2, GNPTAB, GOLIM4, GPCPD1, GPM6B, GPR160, GRK6, GTF2IRD1, GULP1, GYG1, HADHB, HAPSTR1, HDGFL2, HDHD3, HEATR5A, HECTD1, HECW1, HECW2, HERC1, HIPK2, HK2, HM13, HNRNPA2B1, HNRNPD, HPD, HSF2, HSPBAP1, HYAL3, HYCC1, IFI27L2, IGF2BP3, IKBIP, IL15, IL33R, IMMT, IMPDH2, INF2, INPP5D, IQGAP2, IRAK2, IRS1, ITFG2, ITGA7, ITGB3BP, ITGB4, JADE2, KALRN, KANK1, KANSL1, KARS1, KATNB1, KAZN, KBTBD13, KCNAB1, KCNJ15, KCNMA1, KCNQ5, KCNT1, KCTD15, KCTD20, KDM4B, KIAA1671, KIDINS220, KIF13A, KIZ, KLF10, KLF15, KLF8, KTN1, L3MBTL2, LAMA2, LAMA5, LARP4B, LDB3, LDHD, LIMCH1, LMBRD1, LMO7, LNPK, LPCAT3, LPIN1, LRRC38, LTBP1, LYRM1, LYSET, MAD2L2, MADD, MAF, MAFG, MAP3K3, MAP4K4, MAP4K5, MAPKAPK3, MAPRE2, MARCHF7, MBNL1, MBNL3, MBP, MCF2, MCRIP1, MEAF6, MEF2C, MEF2D, MELTF, METTL5, MFF, MFSD1, MICAL3, MICU3, MIS12, MLIP, MOCS3, MORF4L2, MPEG1, MPPE1, MRPL13, MRPL48, MRTFA, MS4A4A, MSI2, MSRB3, MTCL1, MTDH, MTMR1, MTMR14, MTUS1, MXI1, MYBPC1, MYBPC3, MYL1, MYLK4, MYO19, MYO5A, MYO9B, NADSYN1, NASP, NAT9, NAV2, NBAS, NCAM1, NCKAP1L, NCOR2, NDE1, NDRG4, NDST1, NDUFV3, NEB, NECTIN3, NEDD4, NEXN, NFATC1, NFYA, NHS, NHSL2, NHSL3, NIM1K, NIPSNAP1, NIT2, NRDC, NRG1, NRXN1, NSMF, NT5C1A, NT5C2, NTMT2, NUFIP2, NUP50, NUTF2, OBSCN, OCRL, OLFM1, OSBPL1A, OTOS, PACC1, PAG1, PAK4, PALM2AKAP2, PBX3, PCM1, PCNX1, PDE3B, PDE4D, PDE7B, PDK3, PDLIM5, PDLIM7, PEBP4, PEX11G, PFKFB3, PHF10, PHF20, PHF20L1, PHF21A, PHKA1, PHKB, PHLDB1, PHLDB2, PHYHD1, PIK3R1, PIKFYVE, PIP5K1C, PITPNM2, PKLR, PKP1, PLA2G4A, PLCE1, PLEKHA1, PLEKHA5, PLEKHG1, PLEKHG4, PLEKHG5, PLEKHM2, PLEKHM3, PLIN2, PLN, PLRG1, POLE2, POLR1B, PON1, POPDC2, POR, POSTN, PPM1A, PPP1R12A, PPP1R12B, PPP2R2B, PPP2R3A, PPP2R5D, PPP3CA, PRKAG3, PRKCI, PRKG1, PRRG3, PSAT1, PSMA4, PTGS2, PTK2, PTPA, PTPN21, PTPRB, PTPRE, PTPRS, PTRH2, PVALB, PYM1, R3HDM1, RABGEF1, RAD23B, RAD52, RAF1, RALGAPB, RALGDS, RALGPS2, RAP1GAP2, RAPGEF6, RAPH1, RARS1, RASA3, RASAL2, RASGEF1C, RASL12, RBM25, RC3H1, RCL1, RHOF, RIMBP2, RIN2, RMP24, RNF6, RNPEP, ROCK2, RPL34, RPN2, RPRD1A, RPRD2, RSL1D1, RSPO2, RTN1, RUBCN, RYK, RYR3, SAMD4A, SAP130, SART3, SATB1, SBF1, SBF2, SCAI, SCAPER, SCN4B, SCO2, SCRIB, SDK1, SDK2, SEC16A, SEC31A, SEC31B, SEMA6D, SEPTIN11, SEPTIN12, SEPTIN7, SERGEF, SGK1, SGSM2, SH3D19, SH3GL1, SH3PXD2A, SHROOM3, SIMC1, SIPA1L2, SIRT2, SKIC8, SLAIN2, SLC22A16, SLC25A26, SLC25A28, SLC29A4, SLC31A1, SLC33A1, SLC37A4, SLC4A4, SLC4A7, SLC8A3, SMARCA2, SMG6, SMG7, SMTN, SMYD1, SNCG, SNRNP35, SNX10, SNX14, SNX30, SORBS2, SPATA13, SPATA7, SPECC1, SPG21, SPPL2A, SPTAN1, SQSTM1, SRL, SRPK2, SRRM1, SRSF1, SRSF3, SRSF4, SSR1, SSRP1, ST3GAL6, ST6GALNAC4, ST8SIA6, STAMBP, STARD13, STARD8, STAT6, STBD1, STRIP2, STX2, SVIL, SYNCRIP, SYNE2, SYNJ2, SYNPO, SYNRG, SZT2, TAB3, TACC2, TAF1, TAFA5, TANC2, TATDN1, TAX1BP1, TBC1D1, TBC1D4, TBC1D9B, TEAD3, TECR, TEF, TENT4A, TET1, TFDP2, THOC2, TIMP4, TIPARP, TIPE1, TLL1, TLN2, TMCC2, TMEM140, TMEM186, TMEM266, TMEM60, TMEM65, TMPO, TNC, TNIK, TNNT3, TNRC6A, TNRC6B, TOB1, TOM1, TOP3A, TPM2, TPST1, TRAPPC13, TRAPPC9, TRDN, TRERF1, TRIM37, TRIM55, TRIP12, TRMT11, TRNAU1AP, TSC2, TSPO2, TTN, TWF2, U2AF1, UACA, UBAP2L, UBE2D1, UBE2K, UBE2N, UBE2V1, UBE4B, UBP1, UBR4, UCKL1, UNK, UQCRB, URM1, USP19, USP2, USP54, USP8, UST, VCF1, VLDLR, VSNL1, WASHC2C, WASL, WDR20, WNK1, XPO5, YTHDF3, YWHAE, ZBTB33, ZBTB38, ZC3H18, ZCCHC2, ZMYM3, ZNF362, ZNF423, ZSWIM7
